Gene lists read by software from the paper's tables and supplementary files (Rummagene). Names were converted to human gene symbols, whatever the organism studied; row order is not kept.

Genes (392): BNC2 SP4 BACH2 LCOR RAPGEF5 ZNF343 AEBP2 ZSCAN23 NFIC GLI3 ZNF438 ZNF711 RORB ZNF660 ZXDB NR2E1 HELZ ZNF236 TBX20 TSHZ3 TRPS1 PLXNC1 ZNF490 MACF1 MBNL3 ETV6 ZNF407 PBX3 HIC2 RAPGEF4 GLIS3 SALL2 ARID5B ZBTB38 GON4L LHX2 TCF12 SLC4A10 CREB3L2 FOXN2 ZNF662 ZNF10 ZNF506 PRDM2 PAX6 ZBTB46 ZNF664 RORA POU3F2 GLIS1 ZFP28 ZNF423 DZIP1L FOXP1 ZNF264 TUB ZNF83 SMARCA1 EMX2 POU6F2 CHD7 EBF3 ZC3H6 ZNF385D MSX2 ZNF391 LCORL ALX1 ELK3 PRDM6 SCAPER SALL1 ZNF573 NEUROD1 HOXD8 ST18 NR6A1 VEZF1 MEIS2 ZFP90 BCL11B RBPJ RGS7 IRX5 ETV5 ARID2 ESRRG NFATC3 ZNF699 ZNF608 ZFPM2 SLC39A10 ZC3H7B SMAD5 SIX2 TFDP2 ZNF451 PLAGL1 SMAD9 FOXK1 JAZF1 NR3C1 TSHZ1 PRDM9 MBNL2 ZNF626 GLI2 ZXDC MET ZIC1 HOXB1 ZNF609 PAX5 ZNF354C ZBTB1 SOX8 CAMTA1 ZNF652 DPF3 ZBTB47 PRDM8 ZNF385B ZBTB20 CHD9 ASH1L ZBTB4 CREB5 SSH2 DACH1 ZHX3 ZNF8 ZNF503 NCOA2 GTF2IRD2 TCF7L2 ETV1 FOXC1 FOXJ3 SETBP1 FMNL2 MKX ZHX2 ZNF445 DEPDC5 ZNF41 LGR4 ZNF25 DZIP1 ZNF800 KRABD5 HOXB5 MTA3 YY2 ZNF827 ZNF839 POU3F3 PRDM7 RUNX2 HOXB7 ZNF302 ZNF841 ZKSCAN2 FOXD2 TRIM3 OLIG3 DMTF1 SORBS2 HIVEP2 HDX ZNF804B TSC22D2 CHD6 ZEB2 TOX3 RERE ARX ADAMTS17 ZBTB44 MLLT3 GRHL2 TBX2 BAZ2B TUT4 TSHZ2 ZNF536 HOXD10 ZFYVE26 ZNF462 ZMAT3 ZNF667 SOX2 NFIX ZNF718 MEF2A MAF PAX3 ZFP14 ZNF318 EBF1 AHR ZNF208 ZFP37 CHD2 SOX5 KLF7 CUX2 THRB IKZF4 ZNF254 HOXC4 PLXNA3 CLOCK TRIM32 AFF3 RGS6 SHOX2 TRERF1 MEF2C ZNF717 PHF20 ZFP64 HIVEP3 DNAJC1 THRA FOXF2 SP8 YEATS2 ZNF248 NR3C2 ZNF804A HNF4G HOXC9 BCL11A ZNF713 ZNF418 ZNF484 SOX6 SOX11 ATXN7 KIAA1549 ZNF704 ZNF415 TBX5 HNF1B HMGA2 EZH1 ZNF396 NR2F1 ZNF546 ZNF334 SOX4 ASCL1 FAM171B NR5A2 PRDM15 MLXIP CASZ1 NFIA DHX57 HOXC6 PRDM10 ZXDA SSH1 CUX1 PLXNA1 DMRTB1 LIN28B BBX ZNF333 PRDM16 MBNL1 ONECUT2 IRX1 MEIS1 PKHD1 TGIF2LX ZSCAN18 PLXNA4 SOX9 TEAD1 FOXP2 NR2C1 FOXG1 EXOC2 HOXA1 ZFP2 DMRTA1 HOXC8 PKNOX2 ZNF599 NFIB HIVEP1 SMAD3 PAWR ZNF507 ZBTB40 SATB2 TOX ZNF44 PBX1 TUT7 PHF21A TOX2 TBR1 ZNF491 ZSCAN20 NFAT5 NPAS3 POU3F4 ZNF774 NR2F2 KLF12 ZNF532 ZNF605 RREB1 EPAS1 PRDM5 ZNF471 ZFAT ZKSCAN1 PROX1 SIX3 SHPRH ESR1 FOXD3 NPAS2 ZNF518B MBD2 JRKL ZNF621 THAP6 ZNF43 RARB SALL3 ZFHX4 RAG1 RFX4 ZNF793 POU2F1 FOXO3 ISL1 PLXNA2 IKZF2 HMBOX1 SATB1 ZNF618 KLF3 ATF7 ZHX1 ZNF91 HOXB2 AFF1 ZNF292 PITX2 SNAI2 ZEB1 ZNF280D PLAG1 ARNT2 NCOA1 RFX7 ZNF516 ERG ZIM2 AFF4 ZNF251 CREBL2 TCF4 HSF2 ZNF33B MYT1L ATF6 EEA1 RFX3 MITF HMG20A DACH2 PKNOX1 MECP2 ZBTB10 ZFHX3 FOXN3 ZBTB34 ZNF611 ZNF135 TIGD6 ZNF521 FBN1 ZNF782 ZFP30 ZNF365 ZNF875
Column: pnas.2111404119.sd02.xlsx-ko_mms_vs_ko_ctrl_down-Unnamed_1

Paper: PMC8892324
